Source: Rummagene, which extracts columns of genes from supplementary tables. Genes are given as human symbols even where the study used another organism, and not in the table's order.

Genes (23): APLNR, BTBD18, CLP1, CNOT12, CTNND1, LRRC55, MED19, OR5AK2, P2RX3, PRG2, PRG3, RTN4RL2, SELENOH, SERPING1, SLC43A1, SLC43A3, SMTNL1, SSRP1, TIMM10, TMX2, UBE2L6, YPEL4, ZDHHC5
Column: mmc2.xlsx-S4-Unnamed_2

Genes (10): CACNB2, CUBN, HACD1, MRC1, SLC39A12, ST8SIA6, STAM, TMEM236, TRDMT1, VIM
Column: mmc2.xlsx-S4-Unnamed_8

Genes (80): AMIGO3, AMT, APEH, ARIH2, ATRIP, BSN, C3orf62, CAMKV, CAMP, CCDC51, CCDC71, CDC25A, CDHR4, CELSR3, CIMIP7, COL7A1, CSPG5, DAG1, DALRD3, DHX30, FBXW12, GMPPB, GNAI2, GNAT1, GPX1, HYAL1, HYAL2, HYAL3, IFRD2, IHO1, IMPDH2, INKA1, IP6K1, IP6K2, KLHDC8B, LAMB2, LSMEM2, MAP4, MON1A, MST1, MST1R, NAA80, NCKIPSD, NDUFAF3, NICN1, NME6, NPRL2, P4HTM, PFKFB4, PLXNB1, PRKAR2A, QARS1, QRICH1, RASSF1, RBM5, RBM6, RHOA, RNF123, SEMA3B, SEMA3F, SHISA5, SLC25A20, SLC26A6, SLC38A3, SMARCC1, SPINK8, TCTA, TMA7, TMEM89, TRAIP, TREX1, TUSC2, UBA7, UCN2, UQCRC1, USP19, USP4, WDR6, ZMYND10, ZNF589
Column: mmc2.xlsx-S4-Unnamed_10

Genes (85): ABHD17C, ADARB1, ADCY2, ADGRB2, ADGRL3, AFF3, ANO10, APBA1, APC, BLTP3A, BMERB1, BPTF, CADPS2, CAMK1D, CAMK2G, CCDC171, CISH, CNBD1, CTNNA2, DCC, DIP2C, DLC1, DNAJC1, DNM1, DUSP6, ERBB3, ERICH1, FBXL17, FOXP1, FOXP2, GPM6A, GRK4, IGSF9B, INTS3, IP6K3, JMJD1C, KATNA1, KCNH3, KDM4A, KIZ, LAMA2, LDB2, LMO3, MAD1L1, MAML3, NCAM1, NFIB, NRXN1, OPCML, OSBP2, PCCB, PDE1C, PEBP4, PHF2, PITPNM2, PLCL1, PRKN, RAPGEF5, RASSF1, RERE, REV1, ROBO2, RPN2, RSPH14, SDK1, SIN3A, SLC22A23, SLC44A5, SMARCC1, SORCS1, SORCS3, SOX5, TCF12, TEX29, TM6SF2, TMEM132B, TRIM71, TTC21A, USP15, USP4, USP8, VPS33B, VWC2L, WDR38, ZNF423
Column: mmc2.xlsx-S8-Unnamed_14

Genes (9): ABHD17C, ARID4A, CADM2, CAMK1D, CARF, ERBB3, KATNA1, PARD3, SLC9B1
Column: mmc2.xlsx-S9-Unnamed_12

Genes (68): ABCB1, ABCC3, ABCC4, ALOX5AP, BRD2, CA1, CA12, CA14, CA2, CA3, CA4, CA5A, CA5B, CA7, CA9, CCND1, CD44, CDK2, CDKN1A, COMT, COX8A, CPT1B, CPT2, CXCL8, CYP1A1, CYP1A2, CYP2A6, CYP2C19, CYP2C9, CYP2D6, CYP2E1, CYP3A4, CYP7B1, FAAH, HLA-DQB1, HSPA8, HTR4, IL2, MARK2, MB, MT2A, NPIPB8, NQO1, OPRM1, PLA2G4A, PLCG1, PTGS1, PTGS2, SLC6A2, SLC6A4, SULT1A1, SULT1A3, SULT1A4, SULT1E1, SULT2A1, TLR4, TNFRSF11A, TRPV1, TRPV4, UGT1A10, UGT1A3, UGT1A4, UGT1A5, UGT1A6, UGT1A7, UGT1A8, UGT1A9, UGT2B15
Column: mmc2.xlsx-S12-Table_S12_-_Genes_that_participate_in_the_known_metabolization_and_mechanism_of_action_of_paracetamol

Genes (5): CACNB2, CTNNA2, ERBB3, PARD3, ZFP36L1
Column: mmc2.xlsx-S14-Unnamed_2

Paper: PMC12179596
